Paper: PMC11693431
Source: Rummagene, which extracts columns of genes from supplementary tables. Genes are given as human symbols even where the study used another organism, and not in the table's order.

Column: mmc1.docx-13-Gene_Name
Genes (10): ALOX5AP, BCL2A1, CD83, CSF2RB, CXCL5, FPR1, GTF3C2, NFIL3, SNAI1, TNFRSF9
